Paper: PMC9575484
Source: Rummagene, which extracts columns of genes from supplementary tables. Genes are given as human symbols even where the study used another organism, and not in the table's order.

Column: CNR2-5-e1592-s001.xlsx-Sheet1-TCGA_DATASET
Caption: demonstrated in Figure 1, and details of the identified genes are reported in Table **S1**  TABLE S1 Supplementary File  Click here for additional data file
Genes (394): TMEM273, SLITRK5, CEP112, CA8, CD109, SPRY1, ZNF215, DNMT3B, KAZALD1, CSF1, ESAM, ELOVL7, PTPRM, ZNF835, CASKIN2, ZNF462, GPC6, TIMP3, TRPS1, PHKA1, LTBP3, NRXN2, CARMIL1, JAM3, DOCK1, SLC8A3, PAWR, ROBO4, ZNF354C, ZC2HC1A, ZNF560, GYPC, TERT, LAPTM4B, CDCP1, MECOM, POGLUT2, H1-0, MAP7, ANXA3, TIAM1, CCDC85C, ZNF229, PBX1, PCLO, IKZF2, SPON1, EMP1, SERPINH1, OBSL1, WFS1, SPP1, SLITRK6, TPD52, LHX6, GBP1, PCNX2, TNIK, ZNF135, IFITM1, ITGA3, OLFML2A, DOK4, SMPDL3B, OLFM4, FGD5, CA1, CFI, TNFRSF25, CCSER1, SLC18A2, CLNK, BEND4, IFITM3, PALD1, RORB, LRP6, PLXNA1, CHRDL1, ARK2C, NTSR1, ATP1A3, RTP5, HOOK1, FAM171A2, LDOC1, SOX18, BIN1, CAVIN1, SUSD3, TLCD5, PROS1, KCNH4, ARHGAP32, ACE, DSEL, STAP2, ZNF677, PABPC4L, SLC41A1, SYTL4, TNFRSF10C, CCN2, XKR3, DTX3, GPRC5C, PTK2, ADGRG1, EBF4, SHANK3, ELN, ZNF676, FERMT1, RAI14, GSTA4, HOPX, PRTFDC1, NECTIN2, IL12RB2, ESR1, AASS, PCBP3, ELFN2, GRAMD1B, EGF, MYT1, TSPAN5, ETNK2, RNF150, ORM1, GCOM1, NFATC4, MLLT3, BEX3, SLCO4A1, MYO1D, VWDE, TMEM45A, PEG3, SLC52A3, GALNT18, ADCY6, MYCT1, CMTM8, FSD1, DDIT4, CALN1, MMRN1, ABCB1, AGAP1, TTC39B, MLF1, RAPGEF4, PARD3B, FHL2, ZNF334, TMEM204, TBC1D4, TRO, CPNE8, NCAM1, SYN2, FAM169A, FXYD6, PGLYRP1, NUDT11, STARD10, NEDD4L, CPNE7, CCDC8, DLGAP2, CEACAM19, PER3, HSPG2, TNXB, SALL2, INHBA, EFCC1, NRGN, CNN3, TEK, PRKCZ, SDR42E1, AFAP1L2, CCL28, MED12L, CD34, RAMP1, PDE1A, GPR173, ANO9, SLC6A19, FAM171B, TMEM98, LIF, SLC29A2, NRIP1, CDH5, BEX2, MMP8, PRSS3, UNC13B, ACR, KCNK1, CD59, AMOTL2, ARHGEF25, PROM1, APP, CXCL1, TFCP2L1, SH3BP4, EFNA1, CHI3L1, INPP4B, C1QTNF1, SCRN1, TUFT1, HPGDS, TCN1, PLOD2, LOXL1, ZNF112, MMP16, LAG3, SALL4, JAKMIP2, FKBP10, PLEKHA6, HLF, SLC5A5, PRKG2, SAMD12, SPRED1, PDE9A, ADAMTS10, TTC22, ASB9, RHBDF1, ELOVL6, NMU, PTGS2, PTPRB, CYYR1, PEAR1, GFI1B, SCML4, PLVAP, PRICKLE4, MGAT5B, CYP46A1, ITPR3, PKLR, BACE2, RBPMS, CALCRL, KIRREL1, NYNRIN, NOG, MN1, SERPINE2, SMAGP, NPR2, CFAP92, BMP2, MYEF2, NFASC, CHRM3, ZNF626, VWA1, SLC16A14, SEPTIN3, SPACA6, CEACAM6, FZD6, SNRPN, CNKSR3, HTRA3, LOX, PLSCR4, CREB3L3, SCD, MPP3, ALDH1A1, SEZ6L2, ROBO3, DSG2, CDC42BPA, VWA2, CEACAM8, ZNF391, TMEM121, XIRP2, NAV1, THY1, ATP10A, TANC1, EHD2, QPCT, B4GALNT4, HEMGN, FBXO39, PTPRD, TSPAN2, MME, ZNF578, PXDN, HMGA2, MUC4, DLL1, PACSIN1, NPDC1, CEACAM1, SYNJ2, UCHL1, ZNF415, KCNJ15, SESN3, GAB4, IL7, HPGD, TAL1, SLC16A10, NKAIN2, ANKS6, BRSK1, PRXL2A, LAYN, RNF217, GBP4, MALL, ZNF98, SDK2, COL6A2, CHRNA5, GAD1, COL5A1, DPEP1, NECAB1, LRATD2, THRB, NALF2, ICAM5, MFAP2, SLC25A27, F2RL1, SEMA3C, ABCG1, ZFPM2, ZNF827, CAVIN2, DOCK9, FAM171A1, SHISAL1, RAB27B, ABLIM1, RBFOX2, TRIM47, BCAM, COL6A1, DYNLT5, KLF12, ARHGEF10, CPS1, MEX3A, SPSB1, PPFIA4, TMEM163, TMEM63C, PLCB4, ARHGEF17, SACK1B, FARP1, H2AC25, ATP9A, RECK, SPAG6, CGN, TNNT1, P3H3, PPFIA3, LTF, ADGRL1, CDH1, SLC44A3, MREG, CLEC9A, AMOT, ZNF793, SDK1, OPTN, PCYT1B, MS4A2, SLC22A17

Column: CNR2-5-e1592-s001.xlsx-Sheet1-TARGET_Dataset
Caption: demonstrated in Figure 1, and details of the identified genes are reported in Table **S1**  TABLE S1 Supplementary File  Click here for additional data file
Genes (302): EFCAB6, CCSER1, SEL1L3, SSX2IP, IGF1, ANGPTL1, FUT7, SPOCK3, FAM124A, AMPH, C3orf80, SPON2, CHGB, BMPR1B, ACVR1, PHKA1, COL4A6, GPSM1, CADM2, TOM1L1, IFT80, NR6A1, SLC41A2, CACNG4, GCNT1, MED12L, NFIX, OCLN, INSYN2A, RBP5, ZDHHC15, LNX2, TMEFF2, ADGRG1, PPP1R17, BIVM, GXYLT2, TPD52, FRY, MLH3, GLI2, TTLL7, TTC5, MTMR7, USH2A, SLC5A9, IGSF10, CFAP263, GCH1, CHN2, HOXB7, ADCY2, STON1, TRIL, LOC400499, VSTM4, MAGED1, CLIC2, MMP2, MRC1, GCSAML, CABLES1, ANO2, MYO1B, CYP7B1, CAVIN2, STK33, NAALADL2, CPVL, NKX2-3, PDGFA, PLXNC1, STON2, SCN2A, SPATA6, NCOA7, DPY19L2, HSPA4L, PRDM16, SELENOP, TMEM67, TNFRSF4, ALDH1A1, DST, ITGB8, TCEAL4, USP44, MACC1, TMEM217, BEND6, CA13, ENPP2, CFH, ERMP1, FOXC1, HOXB9, WT1, KCNK5, CKMT1A, SPINK2, DNAH10, ADGRG5, SCARA3, EMB, FGF10, PDGFD, FGF17, LCT, SH3TC2, CPNE8, ADAM22, CNTN1, MAP1A, MVB12B, SLC40A1, TMEM273, PLS1, SEMA5A, TBC1D16, LHX2, CLMN, PTPRT, SCN8A, MDH1B, ATP7B, ANKRD18B, ERICH5, ST8SIA6, SLITRK4, ATP1B1, EMID1, PBX3, CCDC102A, EXOC6B, PI15, CRYBG3, FBXO10, TTC8, SPATA17, NYNRIN, TMEM266, TCEAL9, TPBG, VWF, TAS2R19, SAMD12, RGS3, FAM47E, MALRD1, FGFRL1, STXBP4, SPATS2L, ADAMTS14, PSTPIP2, ARL4C, AMN, IL2RA, SLC46A3, CLIP4, SERTM2, HOXA3, CD82, MPP7, HOXB2, SCD5, GGT5, SPTLC3, HOXB8, RNF144A, CLEC3B, SFRP4, NCMAP, GOLGA8B, USP45, LURAP1, TNFRSF11B, POGLUT2, VXN, HOXB4, CIBAR1, TNFRSF18, KCNH1, PRICKLE1, LPIN1, SYNJ2BP, USP20, APOL4, C9orf43, NEK10, SCN9A, SNCAIP, LRRC19, PGAP1, TENT5C, GPR146, DYTN, DNMT3B, JPH1, ZNF385D, DPP4, SCHIP1, TARP, PRODH, ANKEF1, SPNS3, CALCRL, CTNND1, COL4A5, MAP7, DLG5, BAHCC1, CUBN, WDR35, ENTPD7, NPHP1, CCDC152, SLC45A4, CLU, TESPA1, CRISPLD1, CMBL, DHRS11, VENTX, NT5DC3, C20orf203, TMEM178A, HOXB5, CCN3, ADGRE1, SLC60A1, PLXDC2, ANO7, HOXB6, SLA2, GLIPR1L1, WWC3, ZNF793, SPNS2, HOXA6, DCUN1D3, HOXB3, MARVELD2, C1QL1, SLC26A2, CD59, GNB5, SLC16A7, IL12A, ZNF880, ARHGEF35, JHY, ANO5, RASSF6, NEK5, HLF, MSI2, ITPR2, CPA6, ATP8B4, CHST12, ALCAM, CYSLTR2, WDR86, SGK2, CD96, RAB3D, FAM81B, TEX9, MATCAP2, AHRR, KIRREL3, VWA1, ANK3, AGBL2, TWIST1, BEX3, ZNF175, MPZL2, CD207, SACK1A, PTGIS, DOCK1, NRG4, DNAH7, IFFO2, SRPX2, USP54, SYTL1, CD80, GOLGA8A, STAT4, IQCH, MDFI, PTGFR, CCDC170, CLIP2, DDIT4, ITGA2, IRX3, PTPN20, TYRO3, PIEZO2
